Source: Rummagene, which extracts columns of genes from supplementary tables. Genes are given as human symbols even where the study used another organism, and not in the table's order.

Genes (604): AARS1, AARS2, ABCC9, ABHD5, ACAD9, ACADVL, ACTA1, ACTC1, ACTN2, ACVR1, ADCY6, ADGRG6, ADSS1, AFG3L2, AGL, AGRN, AHNAK2, AIFM1, AKAP9, ALDH18A1, ALDH3A2, ALG13, ALG14, ALG2, ALPK3, ALS2, AMPD2, ANK2, ANKRD1, ANO10, ANO5, ANXA11, AP4B1, AP4E1, AP4M1, AP4S1, AP5Z1, APTX, AR, ARHGEF10, ARL6IP1, ASAH1, ASCC1, ATG5, ATL1, ATL3, ATM, ATP13A2, ATP1A1, ATP1A2, ATP2A1, ATP7A, ATXN1, ATXN10, ATXN2, ATXN3, ATXN7, B3GALNT2, B4GALNT1, B4GAT1, BAG3, BEAN1, BICD2, BIN1, BSCL2, C19orf12, C9orf72, CACNA1A, CACNA1C, CACNA1G, CACNA1H, CACNA1S, CACNB2, CACNB4, CALM1, CALM2, CALM3, CALR3, CAPN1, CAPN3, CASQ1, CASQ2, CAV3, CAVIN1, CAVIN4, CCDC78, CCDC88C, CCT5, CDKL5, CFAP276, CFL2, CHAT, CHCHD10, CHKB, CHMP2B, CHP1, CHRNA1, CHRNB1, CHRND, CHRNE, CHRNG, CLCN1, CLN3, CLTCL1, CNBP, CNTN1, CNTNAP1, COA7, COL12A1, COL13A1, COL25A1, COL6A1, COL6A2, COL6A3, COLQ, COQ2, COQ4, COQ6, COQ7, COQ8A, COQ9, COX15, COX6A1, COX6A2, CPT1C, CPT2, CRPPA, CRYAB, CSRP3, CTDP1, CTNNA3, CWF19L1, CYP2U1, CYP7B1, DAG1, DCAF8, DCTN1, DDHD1, DDHD2, DES, DGAT2, DGUOK, DHTKD1, DMD, DMPK, DNA2, DNAJB2, DNAJB6, DNM2, DNMT1, DOK7, DOLK, DPAGT1, DPM1, DPM2, DPM3, DSC2, DSG2, DSP, DST, DTNA, DUX4, DYNC1H1, DYSF, ECEL1, EEF2, EGR2, ELOVL4, ELOVL5, ELP1, EMD, ENO3, ENTPD1, ERBB3, ERBB4, ERLIN1, ERLIN2, ETFA, ETFB, ETFDH, EXOSC3, EXOSC8, EYA4, FA2H, FAM111B, FARS2, FASTKD2, FAT2, FBLN5, FBXL4, FBXO38, FDX2, FGD4, FGF14, FHL1, FIG4, FKRP, FKTN, FLAD1, FLNA, FLNC, FLVCR1, FUS, FXN, FXR1, GAA, GAN, GATAD1, GBA2, GBE1, GBF1, GDAP1, GDAP2, GFPT1, GIPC1, GJA5, GJB1, GJB3, GJC2, GLDN, GLE1, GMPPB, GNB4, GNE, GOLGA2, GOSR2, GPD1L, GRID2, GRM1, GYG1, GYS1, HACD1, HACE1, HARS1, HCN4, HEXB, HINT1, HK1, HNRNPA1, HNRNPA2B1, HNRNPDL, HOXD10, HRAS, HSPB1, HSPB3, HSPB8, HSPD1, HSPG2, IBA57, IFRD1, IGHMBP2, ILK, INF2, INPP5K, ISCU, ITGA7, ITPR1, ITPR3, JAG1, JPH2, JUP, KARS1, KBTBD13, KCNA1, KCNA5, KCNC3, KCND3, KCNE1, KCNE2, KCNE3, KCNH2, KCNJ18, KCNJ2, KCNJ5, KCNQ1, KIDINS220, KIF1A, KIF1B, KIF1C, KIF21A, KIF26B, KIF5A, KLC2, KLHL40, KLHL41, KLHL9, KY, L1CAM, LAMA2, LAMA4, LAMA5, LAMB2, LAMP2, LARGE1, LDB3, LDHA, LIMS2, LITAF, LMNA, LMOD3, LPIN1, LRP12, LRP4, LRSAM1, MACF1, MAG, MAP3K20, MAPT, MARS2, MATR3, MB, MCM3AP, MEGF10, MET, MFN2, MGME1, MIB1, MME, MORC2, MPDU1, MPV17, MPZ, MRE11, MRPL3, MRPL44, MRPS25, MSTN, MSTO1, MTM1, MTMR2, MTO1, MTPAP, MTRFR, MUSK, MYBPC1, MYBPC3, MYH14, MYH2, MYH3, MYH6, MYH7, MYH8, MYL1, MYL2, MYL3, MYL4, MYLK2, MYMK, MYO18B, MYO9A, MYOT, MYOZ2, MYPN, NAGLU, NDRG1, NDUFAF1, NEB, NEFH, NEFL, NEK1, NEK9, NEXN, NGF, NHERF1, NIPA1, NKX6-2, NMNAT2, NOP56, NOTCH2NLC, NPPA, NT5C2, NTRK1, NUP155, NUP88, OPA1, OPTN, ORAI1, PABPN1, PAX7, PCNA, PDK3, PDYN, PEX7, PFKM, PFN1, PGAM2, PGK1, PGM1, PHKA1, PHOX2A, PHYH, PIEZO2, PIP5K1C, PKP2, PLD3, PLEC, PLEKHG5, PLN, PLP1, PMP2, PMP22, PNKP, PNPLA2, PNPLA6, PNPLA8, POGLUT1, POLG, POLG2, POMGNT1, POMGNT2, POMK, POMT1, POMT2, POPDC1, POPDC3, PPP2R2B, PRDM12, PRDM16, PREPL, PRKAG2, PRKCG, PRPH, PRPS1, PRUNE1, PRX, PSEN1, PSEN2, PTRH2, PUM1, PUS1, PYGM, PYROXD1, RAB7A, RAF1, RAPSN, RBCK1, RBM20, RBM7, REEP1, REEP2, RETREG1, RNASEH1, RNF216, RPH3A, RRM2B, RTN2, RUBCN, RXYLT1, RYR1, RYR2, RYR3, SACS, SBF1, SBF2, SCN11A, SCN1B, SCN2B, SCN3B, SCN4A, SCN4B, SCN5A, SCN9A, SCO2, SCYL1, SDHA, SELENON, SEPTIN9, SETX, SGCA, SGCB, SGCD, SGCE, SGCG, SGPL1, SH3TC2, SIGMAR1, SIL1, SLC12A6, SLC16A1, SLC18A3, SLC1A3, SLC22A5, SLC25A1, SLC25A20, SLC25A4, SLC25A42, SLC25A46, SLC33A1, SLC52A2, SLC52A3, SLC5A7, SLC9A1, SMCHD1, SMN1, SMN2, SMPD4, SNAP25, SNTA1, SNX14, SOD1, SORD, SPART, SPAST, SPEG, SPG11, SPG21, SPG7, SPTAN1, SPTBN2, SPTBN4, SPTLC1, SPTLC2, SQSTM1, STAC3, STIM1, STUB1, SUCLA2, SUCLG1, SURF1, SVIL, SYNE1, SYNE2, SYT14, SYT2, TARDBP, TBK1, TBP, TCAP, TDP1, TDP2, TECPR2, TECRL, TFG, TGFB3, TGM6, THG1L, TIA1, TIMM22, TK2, TMEM168, TMEM240, TMEM43, TMEM65, TMPO, TNNC1, TNNI2, TNNI3, TNNT1, TNNT2, TNNT3, TNPO3, TOP3A, TOR1A, TOR1AIP1, TPM1, TPM2, TPM3, TPP1, TRAPPC11, TRDN, TRIM2, TRIM32, TRIM54, TRIM63, TRIP4, TRPC3, TRPV4, TSFM, TTBK2, TTN, TTPA, TTR, TUBA4A, TUBB3, TWNK, TYMP, UBA1, UBA5, UBAP1, UBQLN2, UCHL1, UNC13A, UNC45B, VAMP1, VAPB, VCL, VCP, VMA21, VPS13D, VPS37A, VRK1, VWA3B, WARS1, WASHC5, WDR73, WNK1, WWOX, XRCC1, YARS1, YARS2, ZBTB42, ZFHX2, ZFYVE26, ZFYVE27
Column: Data_Sheet_1.xlsx-Suppl_Table_2-GeneSymbol
Caption: and malignant hyperthermia that were not expressed in either cell type as shown in **Supplementary Table 4**  List of 16 categories (A-R) of NMDs. The table shows the FPKM value and the expression category of all genes belonging to the 16 groups of NMDs, comparing WT-n and WT-m USCs  Click here for additional data file

Genes (568): AARS1, AARS2, ABCC9, ABHD5, ACAD9, ACADVL, ACTA1, ACTC1, ACTN2, ACVR1, ADCY6, ADGRG6, ADSS1, AFG3L2, AGL, AGRN, AHNAK2, AIFM1, AKAP9, ALDH18A1, ALDH3A2, ALG13, ALG14, ALG2, ALPK3, ALS2, AMPD2, ANK2, ANKRD1, ANO10, ANO5, ANXA11, AP4B1, AP4E1, AP4M1, AP4S1, AP5Z1, APTX, AR, ARL6IP1, ASAH1, ASCC1, ATG5, ATL1, ATL3, ATM, ATP13A2, ATP1A1, ATP1A2, ATP2A1, ATP7A, ATXN1, ATXN10, ATXN2, ATXN3, ATXN7, B3GALNT2, B4GALNT1, B4GAT1, BAG3, BEAN1, BICD2, BIN1, BSCL2, C19orf12, C9orf72, CACNA1A, CACNA1C, CACNA1G, CACNA1H, CACNA1S, CACNB2, CACNB4, CALM1, CALM2, CALM3, CALR3, CAPN1, CAPN3, CASQ1, CASQ2, CAV3, CAVIN4, CCDC78, CCDC88C, CCT5, CDKL5, CFAP276, CFL2, CHCHD10, CHKB, CHMP2B, CHP1, CHRNA1, CHRNB1, CHRND, CHRNG, CLCN1, CLN3, CLTCL1, CNBP, CNTN1, CNTNAP1, COA7, COL12A1, COL13A1, COL25A1, COL6A1, COL6A2, COL6A3, COLQ, COQ2, COQ4, COQ6, COQ7, COQ8A, COQ9, COX15, COX6A1, COX6A2, CPT1C, CPT2, CRPPA, CRYAB, CSRP3, CTDP1, CTNNA3, CWF19L1, CYP2U1, CYP7B1, DAG1, DCAF8, DCTN1, DDHD1, DDHD2, DES, DGAT2, DGUOK, DHTKD1, DMD, DMPK, DNA2, DNAJB2, DNAJB6, DNM2, DNMT1, DOK7, DOLK, DPAGT1, DPM1, DPM2, DPM3, DSC2, DSG2, DSP, DST, DTNA, DUX4, DYNC1H1, DYSF, ECEL1, EEF2, EGR2, ELOVL4, ELOVL5, EMD, ENO3, ENTPD1, ERBB3, ERBB4, ERLIN1, ERLIN2, ETFA, ETFB, ETFDH, EXOSC3, EXOSC8, EYA4, FA2H, FAM111B, FARS2, FASTKD2, FAT2, FBLN5, FBXL4, FBXO38, FGD4, FGF14, FHL1, FIG4, FKRP, FKTN, FLAD1, FLNA, FLNC, FLVCR1, FUS, FXN, FXR1, GAA, GAN, GATAD1, GBA2, GBE1, GBF1, GDAP1, GDAP2, GFPT1, GIPC1, GJA5, GJB1, GJB3, GJC2, GLDN, GLE1, GMPPB, GNB4, GNE, GOLGA2, GOSR2, GPD1L, GRID2, GYG1, GYS1, HACD1, HACE1, HARS1, HCN4, HEXB, HINT1, HK1, HNRNPA1, HNRNPA2B1, HNRNPDL, HOXD10, HRAS, HSPB1, HSPB3, HSPB8, HSPD1, HSPG2, IBA57, IFRD1, IGHMBP2, ILK, INF2, INPP5K, ISCU, ITGA7, ITPR1, ITPR3, JAG1, JPH2, JUP, KARS1, KCNC3, KCND3, KCNE1, KCNE2, KCNE3, KCNH2, KCNJ2, KCNJ5, KIDINS220, KIF1A, KIF1B, KIF1C, KIF21A, KIF26B, KIF5A, KLC2, KLHL40, KLHL41, KLHL9, KY, L1CAM, LAMA2, LAMA4, LAMA5, LAMB2, LAMP2, LARGE1, LDB3, LDHA, LIMS2, LITAF, LMNA, LMOD3, LPIN1, LRP12, LRP4, LRSAM1, MACF1, MAPT, MARS2, MATR3, MB, MCM3AP, MEGF10, MET, MFN2, MGME1, MIB1, MME, MORC2, MPDU1, MPV17, MPZ, MRE11, MRPL3, MRPL44, MRPS25, MSTN, MSTO1, MTM1, MTMR2, MTO1, MTPAP, MTRFR, MUSK, MYBPC1, MYBPC3, MYH14, MYH2, MYH3, MYH6, MYH7, MYH8, MYL1, MYL2, MYL3, MYL4, MYLK2, MYO18B, MYO9A, MYOT, MYOZ2, MYPN, NAGLU, NDRG1, NDUFAF1, NEB, NEFH, NEFL, NEK1, NEK9, NEXN, NGF, NHERF1, NIPA1, NKX6-2, NMNAT2, NOP56, NT5C2, NTRK1, NUP155, NUP88, OPA1, OPTN, ORAI1, PABPN1, PCNA, PDK3, PEX7, PFKM, PFN1, PGAM2, PGK1, PGM1, PHKA1, PHYH, PIP5K1C, PKP2, PLD3, PLEC, PLEKHG5, PLN, PMP22, PNKP, PNPLA2, PNPLA6, PNPLA8, POGLUT1, POLG, POLG2, POMGNT1, POMGNT2, POMK, POMT1, POMT2, POPDC1, POPDC3, PPP2R2B, PRDM12, PRDM16, PREPL, PRKAG2, PRKCG, PRPH, PRPS1, PRUNE1, PRX, PSEN1, PSEN2, PTRH2, PUM1, PUS1, PYGM, PYROXD1, RAB7A, RAF1, RAPSN, RBCK1, RBM20, RBM7, REEP1, REEP2, RNASEH1, RNF216, RPH3A, RRM2B, RTN2, RUBCN, RYR1, RYR2, RYR3, SACS, SBF1, SBF2, SCN11A, SCN1B, SCN2B, SCN3B, SCN4A, SCN5A, SCN9A, SCO2, SCYL1, SDHA, SEPTIN9, SETX, SGCA, SGCB, SGCD, SGCE, SGCG, SGPL1, SH3TC2, SIGMAR1, SIL1, SLC12A6, SLC16A1, SLC1A3, SLC22A5, SLC25A1, SLC25A20, SLC25A4, SLC25A42, SLC25A46, SLC33A1, SLC52A2, SLC5A7, SLC9A1, SMCHD1, SMN1, SMN2, SMPD4, SNAP25, SNTA1, SNX14, SOD1, SORD, SPART, SPAST, SPEG, SPG11, SPG21, SPG7, SPTAN1, SPTBN2, SPTBN4, SPTLC1, SPTLC2, SQSTM1, STAC3, STIM1, STUB1, SUCLA2, SUCLG1, SURF1, SVIL, SYNE1, SYNE2, SYT14, SYT2, TARDBP, TBK1, TBP, TCAP, TDP1, TDP2, TECPR2, TFG, TGFB3, THG1L, TIA1, TIMM22, TK2, TMEM168, TMEM240, TMEM43, TMEM65, TMPO, TNNC1, TNNI2, TNNI3, TNNT1, TNNT2, TNNT3, TNPO3, TOP3A, TOR1A, TOR1AIP1, TPM1, TPM2, TPM3, TPP1, TRAPPC11, TRDN, TRIM2, TRIM32, TRIM54, TRIM63, TRIP4, TRPV4, TSFM, TTBK2, TTN, TUBA4A, TUBB3, TYMP, UBA1, UBA5, UBAP1, UBQLN2, UCHL1, UNC13A, UNC45B, VAMP1, VAPB, VCL, VCP, VMA21, VPS13D, VPS37A, VRK1, WARS1, WASHC5, WDR73, WNK1, WWOX, XRCC1, YARS1, YARS2, ZBTB42, ZFHX2, ZFYVE26, ZFYVE27
Column: Data_Sheet_1.xlsx-Suppl_Table_3-GeneSymbol

Genes (598): AARS1, AARS2, ABCC9, ABHD5, ACAD9, ACADVL, ACTA1, ACTC1, ACTN2, ACVR1, ADCY6, ADGRG6, ADSS1, AFG3L2, AGL, AGRN, AHNAK2, AIFM1, AKAP9, ALDH18A1, ALDH3A2, ALG14, ALG2, ALPK3, ALS2, AMPD2, ANK2, ANO10, ANO5, ANXA11, AP4B1, AP4E1, AP4M1, AP4S1, AP5Z1, APTX, AR, ARHGEF10, ARL6IP1, ASAH1, ASCC1, ATG5, ATL1, ATL3, ATM, ATP13A2, ATP1A1, ATP1A2, ATP2A1, ATP7A, ATXN1, ATXN10, ATXN2, ATXN3, ATXN7, B3GALNT2, B4GALNT1, B4GAT1, BAG3, BEAN1, BICD2, BIN1, BSCL2, C19orf12, C9orf72, CACNA1A, CACNA1C, CACNA1G, CACNA1H, CACNA1S, CACNB2, CACNB4, CALM1, CALM2, CALM3, CALR3, CAPN1, CAPN3, CASQ1, CASQ2, CAV3, CAVIN1, CAVIN4, CCDC78, CCDC88C, CCT5, CFAP276, CFL2, CHAT, CHCHD10, CHKB, CHMP2B, CHP1, CHRNA1, CHRNB1, CHRND, CHRNE, CHRNG, CLCN1, CLN3, CLTCL1, CNBP, CNTN1, CNTNAP1, COA7, COL12A1, COL13A1, COL25A1, COL6A1, COL6A2, COL6A3, COLQ, COQ2, COQ4, COQ6, COQ7, COQ8A, COQ9, COX15, COX6A1, COX6A2, CPT1C, CPT2, CRPPA, CRYAB, CSRP3, CTDP1, CTNNA3, CWF19L1, CYP2U1, CYP7B1, DAG1, DCAF8, DCTN1, DDHD1, DDHD2, DES, DGAT2, DGUOK, DHTKD1, DMD, DMPK, DNA2, DNAJB2, DNAJB6, DNM2, DNMT1, DOK7, DOLK, DPAGT1, DPM1, DPM2, DPM3, DSC2, DSG2, DSP, DST, DTNA, DUX4, DYNC1H1, DYSF, ECEL1, EEF2, EGR2, ELOVL4, ELOVL5, ELP1, EMD, ENO3, ENTPD1, ERBB3, ERBB4, ERLIN1, ERLIN2, ETFA, ETFB, ETFDH, EXOSC3, EXOSC8, EYA4, FA2H, FAM111B, FARS2, FASTKD2, FAT2, FBLN5, FBXL4, FBXO38, FDX2, FGD4, FGF14, FHL1, FIG4, FKRP, FKTN, FLAD1, FLNA, FLNC, FLVCR1, FUS, FXN, FXR1, GAA, GAN, GATAD1, GBA2, GBE1, GBF1, GDAP1, GDAP2, GFPT1, GIPC1, GJA5, GJB1, GJB3, GJC2, GLDN, GLE1, GMPPB, GNB4, GNE, GOLGA2, GOSR2, GPD1L, GRID2, GRM1, GYG1, GYS1, HACD1, HACE1, HARS1, HCN4, HEXB, HINT1, HK1, HNRNPA1, HNRNPA2B1, HNRNPDL, HOXD10, HRAS, HSPB1, HSPB3, HSPB8, HSPD1, HSPG2, IBA57, IFRD1, IGHMBP2, ILK, INF2, INPP5K, ISCU, ITGA7, ITPR1, ITPR3, JAG1, JPH2, JUP, KARS1, KBTBD13, KCNA1, KCNA5, KCNC3, KCND3, KCNE1, KCNE2, KCNE3, KCNH2, KCNJ18, KCNJ2, KCNJ5, KCNQ1, KIDINS220, KIF1A, KIF1B, KIF1C, KIF21A, KIF26B, KIF5A, KLC2, KLHL40, KLHL41, KLHL9, KY, L1CAM, LAMA2, LAMA4, LAMA5, LAMB2, LAMP2, LARGE1, LDB3, LDHA, LIMS2, LITAF, LMNA, LMOD3, LPIN1, LRP12, LRP4, LRSAM1, MACF1, MAG, MAP3K20, MAPT, MARS2, MATR3, MB, MCM3AP, MEGF10, MET, MFN2, MGME1, MIB1, MME, MORC2, MPDU1, MPV17, MPZ, MRE11, MRPL3, MRPL44, MRPS25, MSTN, MSTO1, MTM1, MTMR2, MTO1, MTPAP, MTRFR, MUSK, MYBPC1, MYBPC3, MYH14, MYH2, MYH3, MYH6, MYH7, MYH8, MYL1, MYL2, MYL3, MYL4, MYLK2, MYMK, MYO18B, MYO9A, MYOT, MYOZ2, MYPN, NAGLU, NDRG1, NDUFAF1, NEB, NEFH, NEFL, NEK1, NEK9, NEXN, NGF, NHERF1, NIPA1, NKX6-2, NMNAT2, NOP56, NOTCH2NLC, NPPA, NT5C2, NTRK1, NUP155, NUP88, OPA1, OPTN, ORAI1, PABPN1, PAX7, PCNA, PDK3, PDYN, PEX7, PFKM, PFN1, PGAM2, PGK1, PGM1, PHKA1, PHOX2A, PHYH, PIEZO2, PIP5K1C, PKP2, PLD3, PLEC, PLEKHG5, PLN, PLP1, PMP2, PMP22, PNKP, PNPLA2, PNPLA6, PNPLA8, POGLUT1, POLG, POLG2, POMGNT1, POMGNT2, POMK, POMT1, POMT2, POPDC1, PPP2R2B, PRDM12, PRDM16, PREPL, PRKAG2, PRKCG, PRPH, PRPS1, PRUNE1, PRX, PSEN1, PSEN2, PTRH2, PUM1, PUS1, PYGM, PYROXD1, RAB7A, RAF1, RAPSN, RBCK1, RBM20, RBM7, REEP1, REEP2, RETREG1, RNASEH1, RNF216, RPH3A, RRM2B, RTN2, RUBCN, RXYLT1, RYR1, RYR2, RYR3, SACS, SBF1, SBF2, SCN11A, SCN1B, SCN2B, SCN3B, SCN4A, SCN4B, SCN5A, SCN9A, SCO2, SCYL1, SDHA, SELENON, SEPTIN9, SETX, SGCA, SGCB, SGCD, SGCE, SGCG, SGPL1, SH3TC2, SIGMAR1, SIL1, SLC12A6, SLC16A1, SLC18A3, SLC1A3, SLC22A5, SLC25A1, SLC25A20, SLC25A4, SLC25A42, SLC25A46, SLC33A1, SLC52A2, SLC52A3, SLC5A7, SLC9A1, SMCHD1, SMN1, SMPD4, SNAP25, SNTA1, SNX14, SOD1, SORD, SPART, SPAST, SPEG, SPG11, SPG21, SPG7, SPTAN1, SPTBN2, SPTBN4, SPTLC1, SPTLC2, SQSTM1, STAC3, STIM1, STUB1, SUCLA2, SUCLG1, SURF1, SVIL, SYNE1, SYNE2, SYT14, SYT2, TARDBP, TBK1, TBP, TCAP, TDP1, TDP2, TECPR2, TFG, TGFB3, TGM6, THG1L, TIA1, TIMM22, TK2, TMEM168, TMEM240, TMEM43, TMEM65, TMPO, TNNC1, TNNI2, TNNI3, TNNT1, TNNT2, TNNT3, TNPO3, TOP3A, TOR1A, TOR1AIP1, TPM1, TPM2, TPM3, TPP1, TRAPPC11, TRDN, TRIM2, TRIM32, TRIM54, TRIM63, TRIP4, TRPC3, TRPV4, TSFM, TTBK2, TTN, TTPA, TTR, TUBA4A, TUBB3, TWNK, TYMP, UBA1, UBA5, UBAP1, UBQLN2, UCHL1, UNC13A, UNC45B, VAMP1, VAPB, VCL, VCP, VMA21, VPS13D, VPS37A, VRK1, VWA3B, WARS1, WASHC5, WDR73, WNK1, WWOX, XRCC1, YARS1, YARS2, ZBTB42, ZFHX2, ZFYVE26, ZFYVE27
Column: Data_Sheet_1.xlsx-Suppl_Table_4-A_CONGENITAL_MUSCULAR_DYSTROPHIES

Paper: PMC8565768
